Paper: PMC13759621
Source: Rummagene, which extracts columns of genes from supplementary tables. Genes are given as human symbols even where the study used another organism, and not in the table's order.

Column: 277_2026_7189_MOESM1_ESM.docx-0-Gene
Genes (56): ALK, ASXL1, ASXL2, BCL2, BRAF, CALR, CARD11, CBL, CCND1, CD79B, CEBPA, CREBBP, CRLF2, CSF3R, CXCR4, DNMT3A, ETV6, EZH2, FBXW7, FLT3, GATA2, ID3, IDH1, IDH2, IL7R, JAK1, JAK2, JAK3, KIT, KRAS, MAP2K1, MEF2B, MPL, MYD88, NOTCH1, NOTCH2, NPM1, NRAS, NSD2, NT5C2, PAX5, PHF6, PIK3CA, PTEN, PTPN11, RHOA, RUNX1, SETBP1, SF3B1, SH2B3, SRSF2, STAT3, TET2, TP53, U2AF1, WT1
